Gene lists read by software from the paper's tables and supplementary files (Rummagene). Names were converted to human gene symbols, whatever the organism studied; row order is not kept.

Genes (1860): A2M, A2ML1, ABCA4, ABCB5, ABCB9, ABCC1, ABCC4, ABCC9, ABCE1, ABHD2, ABI3BP, ACACB, ACBD4, ACBD6, ACKR2, ACOT11, ACP3, ACP5, ACSM1, ACSM2A, ACSM5, ACTA2, ACTG1, ACTG2, ACTMAP, ACVR2A, ADAM15, ADAM9, ADAMTS17, ADAMTS18, ADAMTS4, ADAR, ADCY10, ADD3, ADGRF1, ADIPOQ, ADIRF, ADM2, ADTRP, AEBP1, AFMID, AFTPH, AGAP2, AGBL4, AGMAT, AGTRAP, AHNAK, AHNAK2, AHSP, AIPL1, AKAP5, AKAP7, AKAP8, AKAP9, AKIRIN1, AKR1B10, AKR1D1, AKT3, ALDH1A3, ALDH1L1, ALDH3B1, ALDH7A1, ALDH9A1, ALPL, AMIGO2, ANK3, ANKHD1, ANKHD1-EIF4EBP3, ANKRD10, ANKRD17, ANKRD40, ANKRD65, ANKS1A, ANKS3, ANKZF1, ANO1, ANP32B, ANXA1, ANXA9, AOC1, AP1S3, AP3D1, AP4E1, AP4S1, AP5B1, APAF1, APEX1, APLP2, APMAP, APOBEC3D, APOBEC3F, APOC1, APOD, APOL1, APOL2, APOLD1, APP, AQP7, AR, ARFIP1, ARFIP2, ARGFX, ARHGAP1, ARHGAP11A, ARHGAP28, ARL1, ARL10, ARL11, ARL2, ARMC9, ARPC2, ARSK, ASB11, ASB6, ASPM, ASTN2, ATCAY, ATF6, ATG10, ATG5, ATG9A, ATM, ATP10B, ATP1A2, ATP1A4, ATP1B2, ATP5F1B, ATP5MC3, ATP5PB, ATP5PO, ATP7A, ATP8A1, ATP8B4, ATRX, ATXN2, ATXN3, AURKA, AVIL, AXL, AZGP1, B2M, BAG1, BAG5, BANK1, BCAM, BCAS1, BCAS3, BCAT1, BCL7B, BCLAF1, BCO2, BGN, BIRC6, BKGD, BLOC1S1, BMAL2, BMERB1, BMP1, BMP7, BMP8A, BNIP3L, BNIPL, BORCS7, BPIFB2, BRCA1, BRDT, BRIP1, BTG1, BTG2, BUD23, BUD31, C10orf67, C11orf96, C17orf75, C19orf18, C19orf73, C1GALT1, C1QB, C1QTNF6, C1R, C1RL, C1S, C1orf116, C1orf174, C1orf210, C2, C2orf15, C3, C3orf70, C4BPB, C5, C5orf24, C7, C7orf25, C9orf85, CA14, CA5B, CABP4, CACNB2, CACNG8, CACUL1, CADM1, CALD1, CALU, CAMK1, CAMK2G, CAMKK2, CAP1, CAP2, CAPG, CAPNS1, CARD11, CARD16, CARF, CASP2, CASP8, CAV2, CAVIN1, CBFA2T2, CBX3, CC2D1A, CC2D1B, CC2D2A, CCAR1, CCBE1, CCDC120, CCDC122, CCDC125, CCDC136, CCDC141, CCDC142, CCDC150, CCDC163, CCDC30, CCDC62, CCDC69, CCL22, CCN2, CCNI, CCNL1, CCNQ, CCNT1, CCT2, CCT3, CCT4, CCT5, CCT6B, CD2, CD320, CD33, CD74, CD82, CDC14B, CDH18, CDH23, CDH6, CDH7, CDK11B, CDK19, CDKAL1, CDKN1A, CEACAM5, CEACAM6, CEACAM8, CEBPD, CELF1, CENPN, CEP104, CEP126, CEP135, CEP170B, CEP41, CEP83, CERS5, CFAP157, CFAP276, CFAP74, CFAP95, CFB, CFH, CFL2, CGNL1, CHD4, CHDH, CHEK1, CHMP1A, CHMP1B, CHMP3, CHPF, CHRD, CHRNA6, CHRNB1, CHRNB4, CHST5, CHST6, CIITA, CIMAP3, CIMIP5, CITED4, CKAP4, CLCC1, CLCN5, CLDN16, CLEC4M, CLN6, CMSS1, CMTM1, CNDP2, CNN1, CNNM3, CNRIP1, COA4, COCH, COL15A1, COL1A1, COL1A2, COL3A1, COL4A1, COL5A1, COL5A3, COL6A1, COL6A2, COL7A1, COL8A1, COLGALT1, COMP, COMT, COPZ1, COQ10B, CORIN, COX6B2, COXFA4L3, CPA4, CPAMD8, CPM, CPN1, CPT1A, CPT1C, CPTP, CPVL, CRAMP1, CRCP, CREB3L4, CRIP3, CRISPLD2, CROT, CRPPA, CRTAM, CRTAP, CRX, CRYBA2, CRYZL1, CSAD, CSDC2, CSDE1, CSF1R, CSGALNACT1, CSNK1G1, CST3, CSTA, CSTL1, CTBS, CTSA, CTSH, CTSZ, CUL3, CWF19L1, CX3CL1, CXADR, CXCL16, CXCL17, CXorf38, CYB5R1, CYBA, CYFIP2, CYGB, CYP1A2, CYP20A1, CYP2B6, CYP3A43, CYP3A5, CYP46A1, CYP4V2, DACT3, DAND5, DAP3, DAW1, DBT, DCAF16, DCAF4, DCAF8, DCN, DCST1, DCTN2, DCTN3, DCUN1D2, DDX10, DDX43, DDX51, DDX52, DECR1, DEFA1B, DEFB123, DENND2A, DENND2B, DENND6A, DEPDC5, DES, DESI1, DESI2, DFFA, DFFB, DGKB, DGKE, DHRS4, DHRS4L2, DHX57, DHX8, DIAPH1, DKK3, DLG1, DLST, DMTN, DNAAF10, DNAH10, DNAH2, DNAH9, DNAJA4, DNAJC12, DNAJC18, DNAJC24, DNAJC5B, DNAL1, DNASE2, DNM2, DNPEP, DOCK5, DOCK8, DOP1B, DPH1, DPPA4, DPY19L4, DSG3, DST, DSTYK, DTNB, DTWD2, DUSP26, DUSP28, DYDC1, DYNC2LI1, DYNLL1, DZANK1, DZIP1, EBF2, ECE1, ECHDC1, ECHDC3, ECI2, ECT2L, EEF2K, EEFSEC, EFEMP2, EFHD1, EFS, EGFLAM, EHD2, EIF2AK1, EIF2AK2, EIF2S2, EIF3F, EIF3H, EIF3M, EIF4A2, EIF5, EIF5B, ELMOD1, ELOF1, ELOVL1, ELOVL5, ELOVL7, EMCN, EML2, ENG, ENPP1, ENTPD1, ENTREP1, EPAS1, EPCAM, EPCIP, EPHA10, EPHB4, EPHX4, ERCC4, EREG, ERLIN2, ERRFI1, ETFBKMT, EWSR1, EXD1, EXD3, EXOC6, EXPH5, F2R, FAABTP, FAAH, FAAP24, FAHD2A, FAM117B, FAM120A, FAM153A, FAM162A, FAM174B, FAM209B, FAM221A, FAM227A, FAM3A, FAM3B, FAM91A1, FANCD2, FASTKD1, FAU, FBLIM1, FBLN1, FBLN5, FBXL18, FBXL20, FBXO24, FBXO36, FBXO43, FBXO45, FBXO6, FCAR, FCER1A, FCER2, FCF1, FCHO2, FCRL2, FDPS, FDXACB1, FDXR, FFAR4, FGB, FGF5, FGFR1, FGFR2, FGGY, FHAD1, FHIT, FHL1, FKBP10, FKBP14, FKBP3, FKBP9, FLCN, FLG2, FLNA, FLT1, FLVCR1, FMOD, FN1, FNTA, FOXK1, FOXL2NB, FRMD4A, FSD1, FUNDC2, FUT1, FUT2, FUT6, FXN, FXR2, FXYD3, FYCO1, FZD2, FZD3, G6PC1, GALK2, GALNT15, GALNT4, GARRE1, GAS7, GATD1, GBA1, GBP4, GCLM, GDA, GDAP2, GDPD1, GEMIN8, GFOD2, GGCT, GGCX, GGT5, GHDC, GID4, GIGYF1, GINS4, GJB3, GJB5, GLB1L, GLRX5, GLS2, GMDS, GNAS, GNB5, GNE, GNG7, GNL3L, GNLY, GPATCH1, GPATCH2L, GPC4, GPC6, GPKOW, GPR82, GPSM2, GPX3, GRB2, GRIK3, GRIN3B, GRINA, GRIPAP1, GRK7, GRM6, GRTP1, GSDMA, GSN, GTF2H2, GTF2IRD2B, GTF3C6, GTPBP10, GUCA1A, GZMB, H2BC18, H6PD, HARBI1, HAUS3, HAUS8, HBA1, HBA2, HBD, HBG1, HBG2, HBS1L, HCAR1, HCFC1R1, HCK, HDAC11, HDGFL2, HEATR4, HEATR5A, HEMK1, HERC4, HES1, HES2, HIF3A, HILPDA, HIP1, HLA-DMB, HLA-DPA1, HLA-DRA, HLA-DRB1, HMGB1, HMGCS2, HMGN4, HNRNPA1, HNRNPD, HNRNPU, HNRNPUL1, HOGA1, HOOK3, HOXB5, HPD, HPSE, HSD17B1, HSD17B13, HSP90AA1, HSPA12A, HSPA8, HSPB6, HSPB8, HSPD1, HSPG2, HTR3E, HTRA1, HTRA3, HTRA4, HYCC1, IAPP, IBA57, ICA1L, ICE2, ICMT, IDH3A, IDO1, IFI6, IFITM3, IFNAR1, IFT140, IFT22, IFT38, IFT54, IFT57, IGF1, IGF2, IGFBP2, IGFBP4, IGFBP6, IGFBP7, IHO1, IL11, IL12RB1, IL17RD, IL1R1, IL23R, ILF2, ILF3, INAVA, INCA1, ING1, INMT, INO80B, INPP5B, INS-IGF2, INSR, INTS11, INTS4, IRAK3, IRAK4, IRGQ, ISG15, ISY1, ITGA1, ITGA10, ITGA6, ITGB1BP1, ITGB6, ITIH5, IYD, JAK3, JAM3, JMJD7-PLA2G4B, JPH2, JPT1, JUN, KANK1, KANK2, KANSL3, KAT2A, KBTBD4, KCNA7, KCNJ5, KCNMB4, KCNN3, KCNQ3, KCNRG, KCTD12, KDM2B, KHDRBS1, KIAA1614, KIAA1755, KIF13B, KIF18B, KIF3A, KIF5B, KIF5C, KLF6, KLF8, KLHL21, KLHL23, KLK10, KLK11, KLK3, KLK4, KLLN, KNOP1, KPNB1, KREMEN1, KRT13, KRT15, KRT17, KRT4, KRT5, KRT6A, KRT7, KSR1, KYAT1, L1TD1, L2HGDH, LAMA1, LAMB3, LAMB4, LAMP1, LAMP3, LAMTOR5, LATS1, LCA5L, LCMT1, LCMT2, LCN2, LDLRAD2, LENEP, LGALS1, LGALS3BP, LGALS4, LGI3, LGR6, LHFPL5, LIAS, LIG1, LIMK1, LIN28A, LIN54, LIN7B, LIX1L, LLGL1, LMCD1, LMF1, LMOD1, LMOD3, LNX2, LPAR1, LPCAT2, LPGAT1, LRG1, LRIG1, LRP10, LRP12, LRP4, LRP6, LRRC2, LRRC56, LRRC57, LRRD1, LRRFIP1, LRRK1, LRRN4CL, LRSAM1, LRTOMT, LSM7, LUC7L3, LY6D, LYNX1, LYPLA2, LYRM4, LYRM7, LYST, LYZ, MACC1, MAF1, MAGEA10, MAGEB10, MAGEF1, MANBAL, MANEAL, MAP3K11, MAP3K13, MAP3K15, MAP3K20, MAP4K1, MAP7D3, MAPK3, MAPK7, MARVELD2, MARVELD3, MASP2, MAT2A, MATN2, MB, MCF2L2, MCL1, MCM4, MDH2, MEAK7, MED1, MED18, MED20, MED6, MEFV, MEIOB, MEIS3, MELK, MEMO1, MESP1, METAP2, METRN, METTL22, METTL2A, METTL6, MFAP4, MFGE8, MGP, MGRN1, MICAL1, MICAL3, MICOS13, MIER2, MIGA1, MIPOL1, MKKS, MLANA, MLEC, MLYCD, MMP2, MMP28, MOB1A, MOB1B, MOB2, MOB3C, MON1B, MORC4, MORN4, MPC2, MPL, MPND, MPO, MPP4, MPP7, MPRIP, MREG, MRGBP, MRI1, MRM2, MRPL37, MRPL40, MRPL48, MRPL50, MRPL52, MRPS34, MS4A4A, MS4A8, MSH5, MSL1, MSMB, MSRB3, MSS51, MTFMT, MTG2, MTMR9, MTPAP, MTRFR, MUC1, MUC16, MUC20, MUC4, MYBPC1, MYEF2, MYH11, MYH14, MYH7B, MYL12B, MYL9, MYLK, MYLK3, MYO15B, MYO16, MYO3B, MYOF, MZT2A, N4BP2L1, NAA38, NAA50, NAAA, NAB1, NAGLU, NALCN, NAMPT, NANOG, NANOS1, NAP1L1, NAPB, NARF, NBR1, NCAM1, NCAPD2, NCAPD3, NCBP1, NCCRP1, NCKAP5, NCOA7, NCOR1, NDN, NDRG2, NDST3, NDST4, NDUFA12, NDUFA3, NDUFA5, NDUFAF7, NDUFB2, NDUFV2, NEDD9, NEK1, NEK2, NEK8, NFIA, NFKBIB, NFS1, NGDN, NIBAN2, NIPSNAP2, NIT2, NKPD1, NLN, NLRC5, NLRP12, NME9, NMNAT1, NMRAL1, NMRK2, NMT1, NMT2, NOCT, NOM1, NONO, NOP53, NOP56, NOTCH2, NOTCH3, NOTCH4, NOX5, NPM1, NPNT, NPPA, NPTXR, NPY, NR2C2, NR4A3, NRAS, NRIP2, NRIP3, NRK, NT5DC3, NTAQ1, NUAK2, NUCB2, NUCKS1, NUDCD3, NUGGC, NUP210L, NUP214, NUP43, NWD1, NYAP2, OAT, ODAPH, OGA, OGFOD3, OGT, OLAH, OLFML3, ONECUT2, OPA3, OPHN1, OR51E1, ORAI2, ORC4, ORM1, OS9, OSBPL10, OSBPL2, OSER1, OSMR, OSR2, OSTM1, OTUD3, OTUD5, P3H1, P4HTM, PA2G4, PABPC1, PABPN1, PADI1, PAFAH1B2, PAGR1, PALM, PANK1, PAPLN, PARD6B, PARD6G, PARP11, PARVB, PATL1, PBOV1, PCBD2, PCBP1, PCBP4, PCDH11X, PCDH11Y, PCDH18, PCGF6, PCLAF, PCP4, PCSK1, PCSK5, PDE11A, PDE12, PDE3B, PDE4C, PDE6A, PDE7A, PDP2, PDXP, PDZD2, PEAK1, PEAK3, PEBP1, PEDS1-UBE2V1, PER2, PEX26, PFDN5, PGM2L1, PGM5, PHACTR1, PHACTR4, PHB2, PHC1, PHC3, PHF12, PHF20, PHLDB1, PHLDB2, PHLDB3, PHYHD1, PHYHIP, PI3, PIF1, PIGN, PIK3C2A, PIK3C2B, PIK3CD, PIN1, PIP, PITPNM1, PIWIL2, PIWIL3, PKD1, PKD1L2, PKP1, PLA1A, PLA2G12A, PLA2G4E, PLA2G4F, PLAT, PLAUR, PLBD1, PLCE1, PLCXD2, PLD1, PLEKHA1, PLEKHA5, PLEKHG1, PLEKHG4B, PLEKHH2, PLEKHH3, PLIN5, PLPP5, PLPPR2, PLS3, PLXDC1, PMEPA1, PMS2, PNN, PNPLA1, PNPLA3, PNPO, PNPT1, PNRC2, PODXL, POFUT3, POLH, POLK, POLR2B, POLR2J2, POLR2J3, POLR3H, POM121, POMGNT1, POPDC2, POU2F3, POU5F1, POU6F1, PPARA, PPARD, PPEF2, PPFIA3, PPFIBP1, PPIE, PPIF, PPIG, PPIL4, PPIL6, PPIP5K1, PPM1A, PPP1CB, PPP1R12B, PPP1R14A, PPP1R27, PPP1R3B, PPP1R3C, PPP2R2A, PPP2R3C, PPP2R5B, PPP4R3B, PRCD, PRDM2, PRDM7, PRDX1, PRDX6, PRELP, PREX2, PRKACB, PRODH, PROM2, PROSER2, PRPF38A, PRPF8, PRR11, PRR19, PRR23C, PRRC1, PRRC2C, PRRG4, PRSS27, PRUNE2, PSCA, PSMA1, PSMA3, PSMB8, PSMC2, PSMD1, PSMD11, PSMD4, PSME2, PTCHD1, PTEN, PTGDS, PTGIS, PTK6, PTK7, PTMA, PTPMT1, PTPN13, PTPN14, PTPN21, PTPRB, PTPRS, PTRH1, PTRH2, PXMP4, PYCR3, QPRT, QRFPR, QRSL1, QSOX1, QTRT2, R3HDM2, RAB11FIP1, RAB21, RAB27A, RAB36, RAB3B, RAB42, RAB43, RAB5C, RAB5IF, RAD21, RAD51C, RALGAPA1, RALGAPA2, RAN, RANBP9, RAPGEFL1, RARRES2, RASA1, RASA4, RASD1, RASGRP3, RBL1, RBMS2, RBP1, RBP7, RBPMS2, RBSN, RDH10, REEP3, REL, RELL1, RER1, REX1BD, RFPL1, RGL1, RGL3, RGS1, RHBG, RHCE, RHOA, RHPN2, RICTOR, RIMS2, RNASE1, RND2, RNF125, RNF138, RNF144A, RNF144B, RNF157, RNF207, RNF212, RNF216, RNF41, RNF43, RNPEPL1, ROR2, RPL10A, RPL13, RPL13A, RPL3, RPL30, RPL7, RPP21, RPS3, RPS4Y1, RPS9, RRAS, RRP1, RRP15, RRP7A, RSF1, RSPH14, RSRC2, RTCA, RUVBL1, RYR1, S100A13, S100A16, S100A2, S100A7, S100A8, S100A9, S1PR2, SAA2, SACK1D, SACM1L, SAMD5, SANBR, SASH1, SBF2, SBNO1, SBSPON, SCAI, SCAMP1, SCAMP4, SCARF1, SCD5, SCGB1A1, SCIMP, SCN11A, SDC4, SDE2, SEC14L3, SEC14L4, SEC22C, SEC61B, SEL1L, SEL1L2, SELENBP1, SEMA4C, SENP5, SERBP1, SERPINA3, SERPINB5, SERPINB9, SERPINE1, SERPINF1, SERPING1, SET, SETD1A, SF3B1, SF3B2, SF3B4, SF3B6, SFMBT1, SFMBT2, SFN, SFPQ, SFRP1, SFTPA2, SFTPB, SGK3, SGO1, SGSM1, SGSM2, SH3BP1, SH3BP2, SH3RF2, SHISA9, SHPK, SHROOM1, SHROOM4, SIDT2, SIGLEC10, SIMC1, SIRPB2, SIRT5, SIX4, SKA1, SLA, SLC11A1, SLC11A2, SLC12A6, SLC12A8, SLC12A9, SLC14A2, SLC15A1, SLC16A1, SLC16A12, SLC16A4, SLC1A2, SLC24A3, SLC24A4, SLC25A20, SLC25A26, SLC25A27, SLC25A3, SLC25A30, SLC25A39, SLC25A4, SLC25A45, SLC25A5, SLC25A53, SLC26A4, SLC26A8, SLC27A1, SLC28A2, SLC2A10, SLC30A5, SLC31A1, SLC33A1, SLC35B1, SLC35E1, SLC35F6, SLC36A2, SLC38A8, SLC39A5, SLC3A1, SLC41A2, SLC44A3, SLC46A3, SLC48A1, SLC49A3, SLC4A4, SLC4A8, SLC52A1, SLC5A1, SLC5A10, SLC5A5, SLC60A1, SLC60A2, SLC68A1, SLC7A11, SLPI, SMARCE1, SMC1B, SMC6, SMCR8, SMPD1, SMTN, SMU1, SMYD4, SNRNP25, SNRPA1, SNUPN, SNX10, SNX9, SOAT1, SOCS2, SOD1, SOD3, SORBS2, SORBS3, SOWAHC, SOX13, SOX4, SP4, SPARCL1, SPAST, SPATA33, SPICE1, SPIRE2, SPMIP5, SPN, SPOCK1, SPOCK2, SPRED1, SPRR1A, SPRR1B, SPRR3, SPRYD7, SPTBN2, SPTLC1, SPTLC2, SPTY2D1, SRCIN1, SRD5A3, SREK1, SRGAP3, SRL, SRP68, SRP72, SRSF1, SRSF11, SRSF3, SRSF5, SSB, SSR1, SSTR2, ST13, ST6GAL2, ST8SIA1, ST8SIA4, STAC2, STAC3, STAMBPL1, STEEP1, STIL, STK11, STK25, STK35, STRA6, STRAP, STRIP2, STX11, STYX, SUB1, SULT2A1, SULT2B1, SWSAP1, SYMPK, SYNE2, SYNM, SYNPO2, SYNPO2L, SYPL1, SYT15, SYT17, TAC4, TAF6L, TAGLN, TALDO1, TAMALIN, TAP1, TASOR, TAT, TATDN3, TAX1BP1, TBCCD1, TBCK, TBPL2, TBX6, TBXA2R, TCEANC, TCIRG1, TCN2, TCP1, TDRD12, TEP1, TERB2, TERF2, TEX101, TEX2, TFDP2, TFEB, TFF3, TFRC, TGFB1I1, TGFB3, TGFBR3, TGM2, THOC2, TIGAR, TIMM17A, TIMMDC1, TIMP2, TIMP3, TINCR, TIPE1, TKT, TLR5, TLR6, TMA7, TMC7, TMCO1, TMCO4, TMED10, TMEFF2, TMEM116, TMEM119, TMEM130, TMEM138, TMEM147, TMEM17, TMEM170A, TMEM175, TMEM176B, TMEM181, TMEM184C, TMEM203, TMEM205, TMEM209, TMEM212, TMEM213, TMEM229B, TMEM230, TMEM258, TMEM259, TMEM266, TMEM38B, TMEM41A, TMEM45A, TMEM45B, TMEM50A, TMEM50B, TMEM59, TMEM97, TMPRSS3, TMPRSS9, TMTC1, TMX1, TNFRSF1A, TNFRSF9, TNKS, TNRC6B, TNS1, TOP2B, TOR1AIP2, TOR4A, TP53I3, TPM2, TRAPPC1, TRAPPC2, TRIB1, TRIM13, TRIM28, TRIM29, TRIM39, TRIM58, TRIM66, TRIM68, TRIM72, TRIOBP, TRIP12, TRIP13, TRIP6, TRMT10B, TRMT2B, TRMT5, TRMT9B, TRNAU1AP, TRPM3, TRPM4, TRPM6, TRPM7, TRPM8, TRPV1, TSG101, TSLIG1, TSNAX, TSNAXIP1, TSPAN10, TSPAN33, TSPAN4, TSTD1, TTC21B, TTC23, TTC39A, TTC39B, TTLL1, TTLL3, TTPAL, TUBA1C, TUBB, TUBGCP6, TULP2, TUT4, TYMS, TYROBP, UBA1, UBB, UBE2E3, UBE2F, UBE2H, UBE2V1, UBE2V2, UBE3D, UBFD1, UBIAD1, UBN2, UBOX5, UBP1, UBQLN1, UBXN2A, UCHL5, UFC1, UGGT1, UGT2B4, UIMC1, ULBP3, UNC13A, UNC79, UNC80, UPB1, UPK3BL1, UQCC3, UQCRB, UQCRC2, UQCRFS1, UQCRQ, USE1, USH2A, USHBP1, USP11, USP15, USP5, USP50, USP53, UTP25, UTY, VAPB, VDAC1, VDAC3, VDR, VIPR2, VKORC1, VMA21, VPS53, VSTM4, VWA1, VWA3A, VWF, WBP1, WDHD1, WDR13, WDR17, WDR45B, WDR62, WFDC1, WFDC2, WFS1, WNK4, WNT9B, WRN, XPR1, XRCC2, YAP1, YIPF1, YJEFN3, YME1L1, YRDC, YWHAZ, YY1, YY1AP1, ZAN, ZBTB3, ZBTB47, ZBTB7B, ZBTB8A, ZC3H11D, ZC3H7B, ZCCHC24, ZCCHC8, ZDHHC15, ZFP14, ZFP2, ZFP90, ZFY, ZFYVE9, ZMAT2, ZMAT3, ZMIZ1, ZMYM1, ZMYND11, ZNF101, ZNF136, ZNF160, ZNF177, ZNF189, ZNF213, ZNF234, ZNF257, ZNF260, ZNF263, ZNF273, ZNF302, ZNF329, ZNF33B, ZNF341, ZNF383, ZNF43, ZNF445, ZNF471, ZNF483, ZNF490, ZNF492, ZNF493, ZNF506, ZNF512, ZNF527, ZNF536, ZNF543, ZNF547, ZNF548, ZNF554, ZNF561, ZNF565, ZNF568, ZNF573, ZNF576, ZNF585B, ZNF587, ZNF607, ZNF616, ZNF662, ZNF665, ZNF669, ZNF674, ZNF681, ZNF687, ZNF691, ZNF713, ZNF714, ZNF716, ZNF737, ZNF747, ZNF765, ZNF766, ZNF772, ZNF773, ZNF780B, ZNF785, ZNF79, ZNF793, ZNF799, ZNF805, ZNF814, ZNF829, ZNF846, ZNF853, ZNF875, ZNF99, ZNHIT6, ZSCAN20, ZSCAN22, ZSCAN29, ZSWIM1, ZSWIM8, ZXDC, ZYG11A, ZZEF1
Column: 41597_2024_3551_MOESM1_ESM.xlsx-Table_S1-Table_S1_The_differential_expressed_genes_DEGs_between_circulating_tumor_cells_CTCs_and_primary_samples

Genes (608): ABCC4, ABCC5, ACADSB, ACKR3, ACP3, ACTA2, ACTG2, ACTR2, ADAMTS5, ADGRG6, ADIRF, ADORA3, AEN, AGR2, AGTR1, AHSP, AIDA, AKR1C1, AKR1C3, ALDH1A3, ALG13, ALOX15B, AMACR, ANAPC15, ANAPC2, ANG, ANKRD36, ANPEP, ANXA3, AOC1, APEH, APLNR, APOC1, APOE, APOF, AR, ARCN1, ARHGEF5, ARPC4, ASNS, ASPM, ASPN, ASTN2, ATF3, ATM, ATXN7L3B, AURKA, AZGP1, BCAS1, BCL6, BEX4, BIK, BIRC5, BTD, BUB1, BUB1B, C1RL, C1orf115, C1orf116, C2orf72, CA2, CALM1, CAMK2N1, CANT1, CASP10, CCK, CCL18, CCL2, CCN1, CCNA2, CCNB1, CCNB2, CCNE1, CCR1, CD151, CD163, CD36, CD84, CD99, CDC20, CDC50B, CDC7, CDCA3, CDH2, CDK1, CENPE, CENPF, CEP15, CEP55, CFB, CFH, CHD4, CHN1, CHRDL1, CHRM3, CIRBP, CKS2, CLDN8, CLPP, CLUL1, CNN1, CNP, CNPY3, CNTNAP2, COCH, COL10A1, COL11A1, COL1A1, COL1A2, COL3A1, COL4A1, COL5A1, COL5A2, COL5A3, COL6A3, CORO1C, CPE, CPT2, CSGALNACT1, CSPP1, CSRP1, CSRP2, CTBS, CTSK, CTSZ, CUX2, CYB5R2, CYP26A1, CYP39A1, CYP3A5, CYP4F12, CYTH2, DACH1, DAP, DBT, DCN, DCXR, DDIT4, DDX39A, DDX3X, DEAF1, DEFA4, DES, DHCR24, DHPS, DHRS3, DHRS7, DHTKD1, DHX38, DIXDC1, DLGAP5, DMXL1, DNAJC7, DNMBP, DNMT3B, DONSON, DPF2, DPP4, DPT, DST, DTL, DUSP1, DUSP3, EAF2, EFEMP1, EGFR, EGR2, EHBP1, EHHADH, EID1, EIF2S3, EIF3G, ELAPOR1, ELOVL5, EMP1, ENPEP, ENPP2, EPHX2, EPPK1, EPS8L1, ESPL1, EXOSC2, EZH2, F13A1, F3, FAAH, FABP4, FAM174B, FAP, FBLN1, FBN1, FCGR3B, FERMT1, FGFR2, FHL2, FHOD3, FLCN, FMO3, FMOD, FN1, FOS, FOSB, FOXF1, FOXM1, FOXO1, FUCA1, FZD5, GABRP, GADD45B, GALNT12, GHR, GINS1, GINS2, GLRX, GMDS, GMFG, GMPR, GNL3L, GNMT, GOLM1, GPNMB, GREB1, GRP, GSDMB, GSTT1, GSTZ1, GTF3C1, GTSE1, GULP1, H1-2, H2BC9, HAUS2, HBB, HBD, HBEGF, HDLBP, HERC6, HERPUD1, HES1, HGD, HJURP, HLA-G, HMGB2, HNRNPAB, HOXB13, HOXC6, HPN, HPRT1, HSD17B6, HSPB8, HSPBP1, HSPH1, IBSP, IDI1, IFI27, IGF2BP2, IL1R1, IL20RA, ING4, IQGAP2, IRX4, ISL1, ITGA10, ITGAM, ITGBL1, ITPKB, IVD, JUN, JUNB, KBTBD11, KCNH6, KCNN2, KCNN4, KCTD12, KIF11, KIF13B, KIF14, KIF18B, KIF20A, KIF2C, KIF4A, KIF5C, KIZ, KL, KLF15, KLK11, KLK2, KLK3, KNTC1, KPNA2, KPTN, KRT13, KRT14, KRT15, KRT18, KRT5, LAMB1, LAMB3, LAPTM5, LAS1L, LBR, LDB3, LGALS1, LMOD1, LOXL2, LPCAT1, LPCAT3, LPL, LRIG1, LRP4, LRRC15, LSAMP, LTBP2, LUM, LY96, M6PR, MACO1, MAFB, MAGEA12, MAGEA6, MAOB, MAP2K2, MAP4K4, MAZ, MBD4, MBNL2, MBTPS1, MCAM, MCM4, MCM6, MCM7, MCUB, MED1, MED13L, MEIS2, MELK, METTL13, MMD, MME, MMP13, MMP24OS, MMP9, MPI, MRC1, MRPL17, MRPL40, MS4A4A, MS4A6A, MSMB, MT1E, MT1F, MT1G, MT1H, MT1HL1, MT1M, MTCL2, MXRA5, MYBPC1, MYCBP2, MYH11, MYL9, MYLK, NAA15, NAAA, NAV3, NBL1, NCAM1, NCAPD3, NCAPG, NCAPG2, NCF2, NCKAP1, NDRG1, NDRG3, NEDD9, NEFH, NEK2, NEU1, NGLY1, NIBAN1, NPDC1, NPR3, NPY, NR2F1, NR4A1, NR4A2, NRIP3, NRXN3, NUP62, NUSAP1, OBSL1, OLFM4, OLFML2A, OLFML2B, OLFML3, OMD, OR51E2, OSR2, P3H2, PABPN1, PAF1, PAGE4, PAK1IP1, PALMD, PAMR1, PAPPA, PBK, PCLAF, PCOLCE, PCP4, PCSK5, PDE4B, PDE4D, PDE8B, PDIA3, PDLIM3, PDZRN3, PEMT, PEX14, PEX7, PGM3, PHTF2, PIGH, PIGV, PIK3IP1, PLA1A, PLCB2, PLPP3, PLS3, PLXNB2, PMEPA1, POFUT1, POSTN, PPBP, PPEF1, PPL, PPP1CA, PPP1R10, PRC1, PRIM2, PRR11, PRSS8, PSMB8, PTGS2, PTOV1, PTPN13, PTPRN2, PTTG1, PTX3, PYGB, PYY, QDPR, RAB31, RAB3B, RACGAP1, RAI14, RANBP3, RANGRF, RASL11B, RFTN1, RLN1, RNASE1, RNASE3, RNASE4, RNASE6, RPL10L, RPL27A, RPLP2, RPS11, RRM2, RTN1, S100A2, S100A4, S100A8, SATB1, SCAF4, SCP2, SDC2, SEC14L1, SEC14L2, SEC22B, SEC61A1, SEPTIN11, SERHL2, SERPINA3, SERPINE2, SERPINF1, SERPINI1, SEZ6L2, SGSH, SGTA, SH3BGRL, SIL1, SIX1, SLC14A1, SLC15A2, SLC1A3, SLC22A3, SLC26A2, SLC30A4, SLC44A4, SLC4A1, SLC4A4, SLC5A3, SLC7A7, SMC4, SMPDL3A, SMS, SMYD2, SNRNP40, SNRPC, SNX6, SORBS2, SORD, SOX9, SPAG5, SPARC, SPART, SPDEF, SPDL1, SPDYE2, SPINT1, SPOCK1, SPP1, SQOR, SRGN, SSPN, SSX3, ST6GAL1, STAB1, STAG2, STC2, STEAP4, SULT1A1, SV2B, SVEP1, SYNM, SYT17, TACC3, TACSTD2, TADA3, TAGLN, TAOK3, TCEAL2, TCF21, TCF3, TECR, TEK, TFRC, TGFBI, TGFBR1, THBS2, THBS4, THYN1, TK1, TMED1, TMED10, TMEM106C, TMEM222, TMEM59, TMEM87A, TMPRSS2, TNFAIP6, TNFSF10, TOMM70, TOP2A, TPM1, TPM2, TPX2, TRAPPC10, TRIM28, TRIM29, TRMT61A, TRPM4, TRPM8, TRPV6, TSPAN1, TSPAN5, TSPAN8, TTC13, TTC38, TTK, TUBB2A, TYMS, TYROBP, UAP1, UBE2W, UGT2B15, VCAM1, VCAN, VIM, VIPR1, VPS52, VSIG4, VWA1, WIF1, WLS, WNT5A, WNT5B, XBP1, XPO1, ZC3H15, ZDHHC4, ZFP36, ZNF552, ZNF721, ZSWIM8, ZWINT
Column: 41597_2024_3551_MOESM1_ESM.xlsx-Table_S2-Table_S2_The_differential_expressed_genes_DEGs_between_bone_metastatic_and_primary_samples

Genes (20): ACP3, ASPM, AURKA, COL1A1, COL3A1, COL4A1, COL5A1, COL5A3, CTBS, CTSZ, FLCN, ITGA10, KIF18B, MCM4, MELK, MS4A4A, NAAA, NEK2, PRR11, TFRC
Column: 41597_2024_3551_MOESM1_ESM.xlsx-Table_S3-Table_S3_Twenty_prognostic_genes_identified_by_univariate_Cox_analysis; 41597_2024_3551_MOESM1_ESM.xlsx-Table_S5-Table_S5_The_features_included_in_each_model

Paper: PMC11211408
